Paper: PMC12844777
Source: Rummagene, which extracts columns of genes from supplementary tables. Genes are given as human symbols even where the study used another organism, and not in the table's order.

Column: pharmaceuticals-19-00027.nxml-Table_3-Code
Genes (40): ACTG1, AHNAK, AP2B1, ARRB1, CAPNS1, CNOT12, DDX20, DNAJC11, DYNC1LI2, ERBB2, FABP7, FLAD1, GAPVD1, GSDMD, H2AC21, HDHD5, LASP1, LPCAT1, LRRFIP1, MDH2, ME1, MEAK7, METAP2, MGLL, MVP, NCAPH, PFKP, PLIN3, RAP1GDS1, RBBP7, RPA3, SCAMP3, SMN1, SRRT, SUPT6H, TAX1BP3, TIMM23, TYRP1, VCL, WFS1

Column: pharmaceuticals-19-00027.nxml-Table_4-Protein
Genes (29): ACTG1, AHNAK, AP2B1, ARRB1, CAPNS1, CNOT12, DDX20, ERBB2, FABP7, GSDMD, LASP1, LPCAT1, LRRFIP1, MDH2, ME1, METAP2, MGLL, MVP, NCAPH, PFKP, PLIN3, RAP1GDS1, RBBP7, RPA3, SUPT6H, TAX1BP3, TIMM23, TYRP1, VCL
